Paper: PMC3277851
Source: Rummagene, which extracts columns of genes from supplementary tables. Genes are given as human symbols even where the study used another organism, and not in the table's order.

Column: v1.xml-Table_I-Gene
Genes (16): ARNT BCHE FLT1 GCKR HIF1A KDR LPL PDGFD PLAT RARB SIRT1 SREBF1 VEGFA VLDLR VNN1 VWF

Column: v1.xml-Table_II-Gene
Genes (18): ARNT BCHE ELAVL4 FLT1 GCKR HIF1A HIF3A KDR LPL PDGFD PLAT SIRT1 SREBF1 VEGFA VEGFC VLDLR VNN1 VWF
